Paper: PMC11275354
Source: Rummagene, which extracts columns of genes from supplementary tables. Genes are given as human symbols even where the study used another organism, and not in the table's order.

Column: diagnostics-14-01468.nxml-Table_6-Unnamed_0
Genes (5): C2, C3, C4A, C5, C6
